Paper: PMC3898232
Gene lists read by software from the paper's tables and supplementary files (Rummagene). Names were converted to human gene symbols, whatever the organism studied; row order is not kept.

Column: 1471-2156-15-7-S2.docx-0-Within_Gene
Caption: the CHN VS EURO group and the Northern VS Southern group, respectively (Additional file **2**)  Additional file 2: Table S2Candidate genes under selection with SNPs in high Fst (CHN VS EURO)  Click here for file
Genes (75): ACTC1 ALPK2 ARHGEF9 ATP8B4 BANF2 BBS9 CD274 CEP78 CLTA CNTLN COMMD8 CORO2A CRISPLD1 DACH2 DIAPH2 DOCK11 ERBB3 ERO1A GNAQ GNE HACD3 HDAC8 HS6ST2 IGF1R IGFBP7 IL17RD IL1RAPL2 INO80D JAK2 KCNH5 ME2 MED12 MLANA NDST2 NDUFS1 NENF NPAS2 NTRK3 OTC OTX2 PAXBP1 PELI2 PGAP3 PHKA1 PI15 PLCZ1 POF1B POLR1A PRIM1 RBM10 RIC1 RRM2B RUNX1 SLCO1A2 SMAD4 STAT2 SYN3 SYNE2 TAF8 TEK TIMELESS TIPRL TMEM260 TNMD TRAM1 TRHDE TRIM14 TRPM3 TTC3 UBR2 UNC13C UNC79 WLS ZBTB10 ZFPM2

Column: 1471-2156-15-7-S3.docx-0-Within_Gene
Caption: the Northern VS Southern group, respectively (Additional file 2: Table S2 and Additional file **3**)  Additional file 3: Table S3Candidate genes under selection with SNPs in high Fst (Northern VS Southern)  Click here for file
Genes (74): AAR2 ADCY4 ANK2 APC ARHGAP6 ASRGL1 BAG4 BRD8 BRINP3 CACNA1I CCDC186 COL15A1 COPS7B CPSF4 CPSF7 ERBB4 ESR1 FADS3 GMCL1 GRHL3 GTF2B HABP2 HAT1 HHAT IVD JAKMIP2 KDM5B KIF15 KIF16B KIF26B KLHL12 LAMA3 LRIG1 LRIG3 LRP2BP MAGI3 MBNL2 MCF2 MTURN MYRF NFAT5 NOS1 PCDH15 PDE6A PITPNB PLPPR1 PMS2 PRKCE PTN PTPRK RBM10 RFX4 RGS22 SKAP2 SLC5A2 SLC9A8 SMC4 SNX25 SNX31 SORBS2 SPOCD1 STX10 TMTC3 TNS2 TRIB2 TRPA1 TRUB1 TWIST1 UTP20 VIPR1 VSTM4 WWC3 ZFAND4 ZNF462

Column: 1471-2156-15-7-S1.docx-0-Within_Gene
Caption: of Fst estimates, we selected the high-Fst outlier SNPs that corresponded to the upper **1**  Additional file 1: Table S1Candidate genes under selection with SNPs in high Fst in group ALLPOP  Click here for file
Genes (72): AFF2 ALPK2 ARMH4 ATP8B4 BANF2 BBS9 CD274 CEP78 CFAP210 COMMD8 CORO2A CRISPLD1 DACH2 DHRS9 DIAPH2 ERO1A EXT2 FAM184B GFI1B GLP2R GNAQ HACD3 HDAC8 HS6ST2 IGFBP7 IL17RD INO80D JAK2 KCNH5 KHDRBS3 KLF13 LRP2BP MED12 MLANA MMP16 MOV10 MYO15A NDST2 NDUFS1 NPAS2 OTC OTX2 P2RY10 PAX6 PAXBP1 PELI2 PGAP3 PHKA1 PI15 POF1B PRIM1 RECQL RGS22 RIC1 SAMD12 SERPINA7 SLCO1A2 SMG5 SNX25 SORBS2 SYNE2 TAMM41 TFAP2A TIPRL TMEM260 TNMD TRIM14 TRPM3 UBR2 UNC13C WLS ZBTB10
